Paper: PMC12330927
Source: Rummagene, which extracts columns of genes from supplementary tables. Genes are given as human symbols even where the study used another organism, and not in the table's order.

Column: MOL2-19-2310.nxml-Table_1-Genes
Genes (14): APRT, PFAS, HPRT1, GMPS, PRPS2, IMPDH1, NME6, PPAT, ATIC, ADCY3, NME3, ADSL, GART, PAICS
